Paper: PMC6598865
Gene lists read by software from the paper's tables and supplementary files (Rummagene). Names were converted to human gene symbols, whatever the organism studied; row order is not kept.

Column: mmc2.xlsx-Media_v_1_0ug_WS-CM-Gene
Caption: Multimedia component 2
Genes (234): HSPE1 KMT2C ALDH3A2 RELA TNFRSF9 SIK1 PTGES3 ULBP1 CARS1 YARS1 INTS6 COPG1 GIMAP6 TNIP1 JOSD1 HYPK SRPRA PSMD4 HSP90AB1 PPP1R10 DCAF15 FOXO3 RAC1 TMEM245 CACYBP COA4 SERPINB1 NCAPH JMJD1C ABHD3 RFFL SPDYA ORC1 MED1 SLC38A6 RING1 ENGASE TMEM63B H4C3 YIPF3 ABCF2 SLC39A8 GAS2L3 NCOA4 SS18L1 PPP1R15A GLE1 BRI3 CSNK2B GFI1 PEF1 ZNF175 ITFG2 DVL3 FEZ2 HDLBP ZNF268 MANF SETD7 TCP1 RPP38 FMNL3 LEMD2 TNFAIP1 SPAG5 RANBP3 FARSA PKNOX1 CCNE1 CNPY2 CLK2 PCF11 PIAS4 DCAF7 MRPL57 FAM13A LYPLA2 SFT2D3 RANBP10 HSPA4 CLN8 SHB HSPA1B MS4A4E RPS6KC1 HSPA1A UPF1 AHSA1 CKS2 HSPH1 ST3GAL2 LARP1 ERAL1 CHORDC1 PSMC4 NOB1 ZDHHC16 GZF1 TSPAN2 CCDC97 MUL1 SLC27A2 DCSTAMP DHX16 TSC22D2 PELI2 IP6K2 HECTD3 VPS25 UBOX5 HSPA8 SH2D2A ILK GSK3A NRG1 SDC4 CIAO2B IFNGR2 NUFIP2 DDIT3 ATP6V1D PRKAB1 SYVN1 E2F4 ARIH1 HMOX1 IL24 YDJC PTPRC APBB3 PKM ZFAND5 SLCO3A1 BOD1 SLC22A14 SGPL1 TACO1 ZFAND2A AARS1 USP19 CREBL2 EFTUD2 SLC38A2 TM2D3 HSPA9 DEDD2 EIF5 C3orf62 AFF4 HSPA1L ALDH8A1 TIPARP GOT2 ZNF442 IPMK NFE2L3 FMNL1 CCNB2 MANBAL HSPA6 CDK20 TMEM43 FAM151B SERF2 FKBP4 PHF7 HAPSTR1 PTPRJ DAXX ABLIM1 IRS2 STIP1 GIMAP7 SLC2A6 CYP51A1 JMY GPX7 SLC9A9 ZNF613 ATP1B1 MICALL1 CLK1 CPEB4 ARHGAP31 ARMCX1 GIMAP4 VPS13D YTHDC1 ADA CHMP1A FGD4 TGFB1 ATPSCKMT EIF4A1 SZRD1 FXR1 UBAP1 HGS STX4 SIK2 KANSL1L SEC22C UBAC2 CLPTM1 BAP1 TNFSF14 ZNF510 PYCR2 CS MORF4L2 LYSMD3 VIM RELT CES2 PABPC4 AKIRIN2 KBTBD8 KLHL21 GORASP2 XTBD1 DYNC1I2 GMEB2 NDEL1 ST13 ELK3 RHBDD2 TEX261 AKT2 GPHRB GPHRA ACTN4 ETF1 SLC22A13 PPP4C

Column: mmc2.xlsx-Media_v_3ug_WS-CM-Gene
Caption: Multimedia component 2
Genes (1554): GFI1 RMP64 PSMC6 SLC39A9 PIP4K2B COMT DSE CMTR2 SPECC1 NECTIN1 TFG KLF11 TOR1A NIPA2 UTP6 NBAS SLC10A7 PPP1R8 IWS1 RAB11A GDI1 FGFR1 MED13 TMC8 ARHGEF2 FAM193A ATM IHH ABTB3 ZNF567 ARMC2 HVCN1 PDC NPEPPS BRD8 GTF2IRD2B TCTA DNHD1 MPV17 PDE4B TARS1 TMEM63B ITIH4 APEX2 MLEC SAMSN1 ZDHHC5 TLR4 ATP6V1C1 WDR7 BFAR UGCG RAB8B TSLIG3A FARS2 PPP2R2D SEC62 RAB3D NFYA OTUD4 PRAM1 ERV3-1 RSPH4A TXNIP UBAP2 PPP1R16B IRAK2 SLC9A9 ARHGAP31 PDLIM5 GPR183 NPEPL1 ANTXR2 NLRP1 AFDN ZEB2 FOXP4 TMBIM1 RAB43 TTC4 CSNK2A1 PANK3 CDS1 PKM ASB7 LRRC27 ALKBH1 HMGN2 ANXA5 VMA21 SIRPD FICD ZNF747 STK4 ZNF146 PSMC4 NGRN RING1 NUS1 MGAT2 DHRS4L2 IMPG2 POP1 SH3GLB2 S100Z UBE2J2 TRPM7 DYNLT3 RASGRP2 TOX4 BID CORO1C BLVRB TEP1 LRRC28 OASL SS18 LENG8 ST3GAL2 UTP11 UROS SEC23IP ARHGAP4 KIAA0319L PPRC1 CRKL MAP3K12 ZDHHC9 POLA1 ELMO1 ZNF217 ZC3H18 GOLGA8F EAPP SERPINB9 SLC66A3 GFPT1 RPN1 RANBP3 SORT1 LSM11 PARN RTF1 SPHK1 ATF2 RNF19B PFAS SLC39A8 REXO2 WDR27 LGMN APOBEC3G RNF185 GPR132 CMSS1 LRRK2 APBB3 ZNF681 GOLGA8T DISC1 EIF4G3 BLTP3B PITPNB NRBP2 UBR4 ZNF653 MUL1 FOSB HTT SLC7A5 ITPKC RALGAPB DPF2 RBM10 BTG3 GNG5 TPK1 ANKRD36 MMS22L SRPK1 SLC6A8 NRAS HDHD2 RFFL SEC23B RASSF5 LYSMD2 ATP13A3 AKT1 BTRC SZT2 ALG6 CPD CD53 CTR9 LZTFL1 MTMR6 ARFGAP3 CBX5 AGO2 UBE2Z DOCK8 STX16 ANXA1 KLF4 CHML TTC17 RAB24 AGAP9 FAM107B KIR2DL4 RBM15B ERI3 SNRPE TMC6 ZSWIM4 ATXN2 SRGN NR3C1 ADIPOR2 RAB11FIP1 SORL1 TPH1 SRSF7 TGFB1 EIF2B3 CHRAC1 KCTD20 AMMECR1L EDEM3 HSD17B12 FOS EFCAB12 BOD1 PHKA2 ZDHHC16 VCP MAGT1 DEDD LDHA KRT5 CHMP1A NCAPH PAFAH1B1 DGAT2 UBL3 ZBTB20 USP37 DR1 PRMT3 ZWILCH NIBAN1 GASK1B RBM3 ZFAND5 KCNN4 GCLM MED14 VAMP1 ITGB1 SACK1G CDC23 ZNF770 RO60 TBC1D22B TATDN1 INO80D IDI1 PPP1R3E BMI1 ZFR CITED2 CNST FGFR1OP2 ARL15 VPS13D GK3 HIPK1 GK5 NME8 CCDC159 SLC23A2 RHOB C7orf25 INVS SNX22 ZNF614 ERGIC2 PIM1 CRY1 PPP6R3 BLOC1S5 PPARGC1B PUM2 HLA-DMA CCR10 DOK2 MRTFB LAMTOR1 WAPL CDK2 YIPF4 CHD9 LIMS1 CEBPZ SAR1B CNNM2 TAX1BP1 WDPCP HERC2 DEPDC5 MRPL32 BABAM2 DOT1L PSEN1 SMG9 ZNF322 TLN1 ZNF140 AUH HHEX STK24 ARHGAP32 ITGA5 C5orf22 ANP32A PPIL1 GOLT1B NRBP1 RPP38 EIF5A2 VEZT OGFOD1 CCR4 SPIDR YTHDF2 GABPB1 CWC22 ENOX2 ZNF268 MTA1 RAP1GAP2 CNOT6 TNPO1 SURF4 YARS1 CDK17 ZNF134 ETV3 URB2 AGPAT4 ZNF2 CELF2 HSD17B4 CUL9 DENND6A USP40 DENND5A EMSY GMDS CSNK1E FASLG ADAM8 PBX4 HTATIP2 CAMK1 GABARAPL2 CCDC117 LEO1 HSPBAP1 LRCH4 DCUN1D1 CLNS1A TOMM34 TIPRL SARAF SPG11 ZNF787 OSBPL8 PPIA TRMT1L GNG2 NDFIP2 PRKCB SCAPER SMC4 PPP4R3A SLC41A2 CD300E IL22RA2 TIMM22 HNRNPLL DDX50 PDCD10 RNF41 CBFA2T3 INTS7 SLC7A11 SESN2 CSNK1A1 GALNT1 SLC11A2 AP1S1 AHR COPB2 FIZ1 CCDC174 ERLEC1 SPATA2 LAMB3 COPA APOL3 CCL28 SNRNP70 RIOK1 SLC7A1 LTN1 ARMC1 RAB5A S100A9 RRP9 ABTB2 SETD2 GOLPH3 MDM2 TIMM50 HUWE1 DYRK1B GPR107 THADA SH3GLB1 COMMD4 GRWD1 TMF1 PRNP NIPBL MEGF9 DNTTIP2 SWAP70 FBXO44 HAL NFKBIA FAM156B TRIP11 CXCL8 TRAPPC9 POLR2D PTPRC MITD1 POLG2 SLC30A7 EMP3 SETD7 TBC1D5 VKORC1L1 POU4F3 SIK3 SPG21 PRDM10 EIF4G1 GOLPH3L SOAT1 SORBS1 SEMA6B SEMA7A KDM6B MACROH2A1 EZR RHBDD2 DLST PSMD5 UBA6 LRRC39 DUSP16 RAD51D PPA2 TMTC2 ZNF442 ZNF69 STAU2 EHD4 BIRC2 CLK3 LARP4 CD300LB PIP4P2 LRRK1 GBP2 WDR1 TMEM94 GABBR1 KLF7 SLC2A6 PHLDA1 SLC12A9 INO80E SRC SPPL2A RALGPS1 FLOT2 TMEM11 GSK3A SEC24A EBLN2 IMPACT PDCL CARS1 TEX264 UBAP1 IL17RC AARS1 CCR7 OPN3 RABGAP1L EEIG2 FCGRT P2RY13 WDR70 URGCP KLHL5 TTI1 VAPB SGPL1 IL1B WDR89 PERP SERPINB1 TNFSF13 SETD5 RELA PRKACA TBK1 SELENOT TOR1AIP2 CMTM6 YME1L1 ZC3H12D PCNX4 DHX16 PNPLA6 XPNPEP3 ZNF189 MPPE1 EIF4G2 ASRGL1 TMX2 MTF1 ACBD6 H2AZ1 OGG1 MBD5 CENATAC KIF5B CYTH3 IFNGR2 C3AR1 PAPOLG RC3H2 POLDIP3 SMAD3 CCT2 HAVCR2 TNFRSF1B FRY EIF5B ABI1 PPP2CA PIEZO1 CAPZA2 TIMP1 SRP19 FRAT1 CD300LF CLTC CNIH1 KRAS ANKH TBC1D22A ERICH1 GLRX3 CDKAL1 ALDH3A2 ZBTB41 LPP HMGA1 ZNF513 ZBTB43 MAPK6 SLC39A11 FEM1A CAMK2G THRA ADA S100A10 NCOR1 IK PPP1R3B MAPK1IP1L STK40 CAPN3 SCARB1 TRRAP MARCKS RPS4X PEX12 CD82 CHAMP1 TES PRDX1 TXNRD1 ZNF260 CAMKMT MANSC1 PTPN18 MAP3K7 TUBGCP3 RNF34 BMP6 C2orf69 PAPSS2 TARBP1 ZC3HC1 LRCH3 RAB22A GSPT1 NUMB SERBP1 H2BC18 TGIF1 SMURF2 RANBP9 STX8 NOTCH1 DPH6 COPB1 ANKLE2 UTP4 PNO1 SYN1 PTPRJ LASP1NB TMED7-TICAM2 INTS13 ZNF654 SORD AKIRIN1 HGS KDM5B SCP2 UQCC3 RFX1 SKI MAN2A2 ACVR1 VWA8 EFCAB10 FBXO41 ZNF584 ZSWIM6 UBQLN1 PSMD1 TYK2 CAND1 UBE3C CNOT1 CIITA ALPK1 IPPK B3GNT5 GANC MIF4GD CCT4 RMDN2 MAP2K4 MNMIP1 TRPM2 IPO9 CLPTM1 DENND4B RBBP5 NFAT5 VDAC1 CARS2 ANKRD13C SLC39A6 PSMC3IP KMT2E PRKDC COMMD9 PCED1A CREB5 SEC22B ABITRAM DUSP18 GSTK1 KCNQ1 CXCR3 TRERF1 SUFU BTBD7 NFKB1 ZNF280D SART3 ARF6 ATP11A OTULIN RDX GTF2E1 VPS8 FXN ERMARD SOS2 BACH1 MYO18A HIVEP2 PCYOX1L GXYLT1 SKIL LRRC59 CHID1 ZW10 MED1 H3C13 ZNF706 IL18RAP SERINC1 LHFPL2 HCCS SLC30A5 HNRNPF PPIF DPEP2 CCNT2 YIPF5 BCOR CCDC69 DEF8 DAAM1 TMLHE DENND10 PIK3AP1 KLF10 PNN ATP11C SPART PPP4R3B C5orf15 STXBP3 RAD51B SLC43A2 TRAF1 MAP2K5 GBE1 APOC4 USP1 WDR44 ZBED6 VSIR SYK SERTAD2 HSPA13 GKAP1 EIF4E HAAO FEZ1 POLR1C ANKRD44 PDGFC IDE ZBED2 AOPEP TRAT1 CBX4 SNW1 IPO7 PSMA1 FRRS1 STK17A ACACB KLC2 PLEKHM3 TNFRSF10C PEPD UPF3B ZNF583 SPINT1 MB21D2 PDSS2 CFLAR PIM3 EMD PELO ECE1 MAP2K3 NIT2 TRAF2 IL1R1 IMPA1 ARHGEF18 ARCN1 API5 VPS13B TRAPPC8 TRIM36 SFXN5 RAB18 UTRN KDELR2 CRIP3 ZNF17 BASP1 ABHD17B RNF141 MTHFD2 BRPF3 WWP2 CLK4 RAD21 AEBP2 BCAT1 FAM13B DPM1 MMP19 PGGHG VHL MCCC1 GOLGA1 UBE4A LTA CNOT4 TRIP10 TNIP1 MLLT10 SC5D EREG LRRC41 USP54 PRR11 LEPR NCF1 MAP1S TBCK KLHDC1 SLX4IP MRPL14 FBXL3 MICU1 CHIC2 RALGAPA1 IL21R CYLD SYPL1 CANT1 ZNF609 ANKRD17 ZNF846 USP53 SUMO3 YWHAZ TMEM184C TRAF3 PSMD14 MRPL50 HNRNPUL1 RAB21 CUTA CNEP1R1 ACAP1 FAM117B PSMC1 UVSSA TSEN2 TFPI GTF3C4 RAB6A TM9SF1 COMMD10 ZSCAN16 RSPRY1 BIRC3 MTRF1L FTH1 GTF2IRD2 GIT2 OSGEPL1 SLC3A2 NMRAL1 DPY19L3 STAC3 HDAC6 LONP2 PLCB2 PNRC2 ERLIN2 ZHX2 OARD1 DUS2 LTB4R PGK1 ACSF2 YWHAE RAP2C CABYR TOB1 ECPAS BCORL1 CCNT1 VCPIP1 GMFG KIAA1328 INPP1 CXCL16 MFHAS1 TAB3 KIAA0930 COPS5 TKFC LRRFIP2 PAXIP1 EXOC8 PSMD10 RC3H1 CSAD MED18 PRKAR1A VPS4B TTC33 PMEPA1 MAP3K2 RAP1B GPAT3 ITFG2 TRIM74 CELF1 SGTA SLC37A3 HGF MAPKAPK2 PPP4C RAB28 NSD3 MTFR1L TNFRSF9 VRK2 EXOC5 FBXW11 ARL8A ARL6IP1 KTN1 G3BP1 PRIM2 ATG16L2 ARHGAP5 CCT5 KNTC1 CEBPG GOLGA8S ABHD11 FAU DUT C14orf119 KIAA0825 EIF3J DEF6 RPS6KB1 ASPH CAPZB TUBD1 YKT6 MAP3K1 TBC1D14 MIIP SLC27A3 IDS GALE ATP1A1 CALCRL OGDH ACBD3 ELP4 PEDS1 LRSAM1 OLR1 CIDEB ZNF24 MAP2K6 ARRDC1 FCN1 MSC ICAM1 FRMD8 ZSCAN32 UBE2H PLCL2 EMC7 CAMSAP2 RNF145 PRDM8 RALA JAML THAP5 TMEM223 ACTR1A STIM1 PABIR1 SENP1 NEK9 RBM12 TK2 PYGL ROCK2 PIK3CB PIK3R2 DPH3 EIF2S1 LEMD3 SYNJ2 RBPJ CHURC1-FNTB TDG DUSP4 HPS1 RHOG UPF1 WAC GALNT6 EXOC4 TLE3 ASB13 FUT8 CYTIP SIPA1L1 ICOS PIGN AGBL2 SYCE2 CAST USP12 PPP1CB MFSD2A FXR2 DIS3 CLIC5 MLF2 RAB14 MORC3 TIGD7 ADORA2A SRPRA ZNF615 CAPZA1 CLIC1 DOCK2 PBRM1 MYO9B DPYD PHTF2 TAF1A WDR48 PIGV SLC43A3 SLC16A10 CDV3 NEK3 GEMIN5 PTGES SAPCD1 PPP4R2 DIS3L2 IFT52 TFAP4 SLC24A4 ARHGAP15 ORMDL2 ARID4B GATC CEP192 SCYL2 XPA RAB9A FAM25C MFAP3 TANGO2 NCF4 UCP3 ARB2A SMYD1 CSTF1 RGS2 PARVG TRIP12 CD44 VARS1 PPP6C SCFD2 USP14 PI4KA TTC9C KCTD10 CREBBP AASDHPPT MCM9 CCDC47 PHKB STAU1 PURB CPSF7 HDAC2 POGK SLC25A44 ZNF669 STAT3 ITPK1 POR NFKB2 SNN AEN STK26 BZW1 SIRT2 SMNDC1 DHX9 TANGO6 TM9SF3 MED8 RBP7 GRPEL1 LY6G5B TECPR1 CSNK2A2 NUDT3 RNF111 FMO4 PRKD3 VTI1A CSE1L FOCAD PADI4 NCOA5 PLIN3 PDE1B MTFR2 SMAD4 DGKZ CHCHD6 RNF11 LST1 KYNU CCP110 ABLIM1 TMTC3 SLC35F5 ZBTB6 KMO VTA1 LIMS3 TMEM170A PAK2 CLASRP YIPF3 TRAPPC6B UBE2A CD58 LMNB2 VIM ARL8B STAT5A PDCD7 SERINC3 AOAH SCPEP1 IRF2BP2 ZNF207 HPS4 MRPS10 NKX2-2 MAP4K4 TBC1D20 RBBP9 AREL1 AKR7A2 ATF1 PDCD4 LACTB MIS18BP1 USP47 UNC13D ZNF613 ZNF362 ADAT2 CYB5B PTBP1 AFG2B CDK5 ARHGEF6 SLK SESN3 CHD8 IL17RA SRP54 PLPP1 RIPOR1 SENP7 NCBP3 MED25 BPHL CARMIL1 XPNPEP1 SMN1 LIN7C PTX3 FBXO28 GSTM4 RLIG1 SLC36A4 ITGAV ZMYND8 SCRN3 CD59 UBE3A PRPF38A ST3GAL3 NR2C2 SHOC2 C5 CDK19 ZNF234 TMEM41B GNB1 C1orf198 CHN2 PCMTD2 ITFG1 ABCE1 RPL7L1 PRKCI PIAS4 DGKG INPP5A EHBP1 ZNF416 RP2 SIN3B TMEM245 EYA3 ILF2 CTSK KIFAP3 MORC2 DGLUCY TNFSF14 C21orf91 IL4R TNIP2 MCFD2 TMEM43 MED17 TULP3 CIAO2B ZNF778 THBS3 CCDC146 PLRG1 NOL11 HSPA4 COX20 SAR1A STIMATE-MUSTN1 ULK2 CSNK2A3 ACAD10 BTG1 TACC3 ACVR2A SLC39A13 NINJ1 KLHL9 CHST7 SLC39A14 MAPKAP1 EAF1 TTLL3 FRMD6 TAGLN2 RNF135 IL11RA CEACAM4 PCID2 HMGN3 FAF1 CTU1 SDC4 KIF3B RANGAP1 CRLF2 MCMBP ACTR3 TMOD3 PPP2CB VAMP7 MDM4 MOSPD1 SUZ12 ARL13B NUDT16 PPME1 IFFO1 TMEM67 CDK5RAP3 TRNT1 FBXL17 ADAP2 RCOR3 NCLN TNFAIP3 RAD1 NRP2 MRPL35 IQGAP1 CAT GK PHF21A AGAP4 PRELID3B DHX57 ITPR2 PHAX DRAM1 ZDBF2 RAPGEF1 CAPRIN1 SOD2 APPBP2 PDE4A RNPEP SMARCA5 PRMT5 STRAP DENND1C DENND1A NIBAN2 MROH1 HDAC9 TXNL1 ZNF148 TP53INP1 MCM6 RAMAC KAT6A DIMT1 PGM2L1 CRK RAB3A ZNF175 SNRPA AFTPH ALG2 MBD1 TRMT6 ALG11 PIP5K1A UBE2Q1 CTTNBP2NL PHF14 ACVR1B NSD1 ZC3H13 ANXA2 NUP62CL BIN2 TMEM35B TSPAN2 ESS2 NCS1 SLC71A1 MTMR9 CLDND1 CREBL2 R3HDM2 TRMT10C GUSB TRIM66 IL6R PRXL2C KLHL7 FNBP1 SCAI CAMK2D RNF6 PIGO ACTN4 WHRN PGAP1 ZNF12 ARSG PPIL4 ERP27 BNIP1 TNFRSF1A ELK3 NFIA CASK CCND3 STARD8 GTF3C6 AGO3 ATG10 G6PC3 BCAS3 RNF214 SEC24B PEA15 SGSM3 UBN2 BAZ2B PSME3IP1 NKAPD1 NEK7 ST8SIA4 B3GALT6 CHUK CALCA RNF10 SLC27A2 ARPC1A LACC1 TSLIG2 MS4A6A LARP4B AP5M1 LUZP1 IL23A BST1 IMPDH1 MPP1 HACD4 ZC3H12A NDRG1 EI24 CNOT6L C6orf62 MIER3 ZNF749 VEZF1 DYNC1I2 CAPN2 RASL11A NONO KDM4C DLD TESK1 HNRNPM FOXK2 ITGB2 PPTC7 ZNF181 NPAT STAG2 PSMB5 CHMP4B BRAF HIF1AN VPS41 ABCF2 LPXN ARRB1 HYOU1 GTPBP8 LSP1 VPS13C C14orf93 CDCP1 KIF3A SH3BP5 GPR137B ARHGEF9 RABEP1 STT3A SUCLG2 ILK KAT2A TMED5 NKD1 ALOX5 NUP188 MOB1A FNDC3B B4GALT5 SPIN1 EXO5 TM4SF19 TTPAL HCAR1 SLC25A19 CCSER2 SCIMP RAB35 RALGAPA2 CCT3 BICDL1 PTPN12 PPP1R12A TGIF2 PUM1 GRB2 ANKRD36B PHF7 CSK AQP9 FTO HPSE SRP68 KIAA1191 SRBD1 PSMD11 AMPD3 ATG13 IPO5 NECTIN3 ZNF652 DCPH1 ADRM1 OBI1 RAB10 DCP2 DOCK4 PPP1R13B KDM1B VPS37A ZNF672 SRPRB ATP6V1G2 MN1 RPS6KA4 RNF2 RAC1 HNRNPDL ZNF267 NKTR MAT2B MMADHC TNFAIP1 MSANTD2 CEP350 STX1A NFKBIE SNTB1 DBP NRIP3 TPCN1 AMPD1 PTP4A3 LIN37 TFE3

Column: mmc2.xlsx-Media_v_100ug_STE-Gene
Caption: Multimedia component 2
Genes (1240): INPP5B FGF18 TPGS2 FSCN1 ADPGK DYNC1I2 HSD3B2 FGL2 SCN4A MTMR9 ATP1B1 UFL1 STK3 OVGP1 IRF2BP2 MYSM1 TAX1BP1 GTF2A2 EZH1 OBI1 SYK ENGASE RABGGTB TXNDC16 AP2A2 BHMT2 SEC23A MICALL2 VAMP1 PSMD7 PIK3R4 PLD2 RERG RCN1 FAM120B DHX29 SSR1 TEX28 ATXN10 RARS2 ZFP36L1 TXLNB MRPS14 ING1 CPSF2 LSM6 PER3 IL18RAP SERTAD2 GNE ANKDD1A UBE4A TMEM179B SRP9 GPR75 GYPC TMEM33 PRMT9 SPTLC2 SUCLG1 SIK1 NXT1 DTNB CILP PGF NIPSNAP2 POLD3 PKD1 GIMAP4 G2E3 C11orf58 SHB PEF1 SMTN HGS UBA5 EFCAB14 WDR5 RHOB PDE4C DDX5 GOT2 HIGD1A CFAP53 NMB ABRAXAS2 TOM1L2 FAM204A DLST ARFGEF1 IFT52 PSMD6 BCAP29 GLMN PAPSS2 MEX3A TRPV2 ZNF268 EMC2 LCMT1 LETM2 NPM1 ALG10 B3GALNT2 ZNF165 KLHL21 GUF1 USP4 CDKN1C MOSPD1 SPCS2 ACVR1 CCR1 ERLEC1 CNNM2 NECAP1 U2SURP AKAP10 MYL12B GLO1 SLC25A22 JARID2 CRABP2 UBA6 ATL3 FRS2 PRPF8 FAF2 KLHL12 SAP18 RTCA ELMO2 VPS36 DUSP14 MS4A4A CSNK1G1 AP3S2 SLC35A4 CBX5 NUDT4B PSME1 SPAG4 XRCC5 PTPRC NCBP1 MCM4 ZNF699 EEF1AKMT1 PAPOLG SLC41A1 GOLGA6D MARK3 FAM91A1 TBL1X RHBDD2 BCL9L ANXA1 HCAR1 ABCD3 RPA2 SELENOS THUMPD2 PIN1 ACP1 PABPC4 ABTB3 ARMC1 RAB1B PARL SYNJ1 ANPEP ZDHHC13 LRRC40 SYDE2 HNRNPAB SDHC MNMIP1 APOL3 PSMA1 ST3GAL3 PIRT RNF185 VDAC2 ASS1 SREK1IP1 SUFU ZDHHC5 HMGXB4 CASP7 ZNF613 PTAR1 PAF1 MLLT11 NEU1 ARHGDIB SYNGAP1 PFDN1 LMO4 MIDEAS MAT2B NBR1 DUSP7 ZNHIT2 AP3D1 INPP1 AIMP1 KCNK5 IRS2 CYRIB NDUFS1 RICTOR ZNF512 HAUS2 SRP72 COPS8 INO80D AMD1 YAE1 DDX46 RBBP9 QRICH1 SETD9 YIPF3 TOB1 PGK1 GFPT2 H3C2 TUFT1 YARS1 CCDC30 RIOK2 SETDB1 CUTA DYRK3 PSMB1 HUWE1 IQCB1 QTMAN AVIL PIK3C3 EIF5 PHAX ATP6V1G2 MAFA CYB5R3 MORC2 PCNX1 POM121C GPATCH2 COPZ1 SLC38A2 LETMD1 NIBAN1 CHD3 COPA POU5F1B MRPL46 MED23 PPP1R13B ATP1B2 RPS4X PTPRJ CYBA TRAM1 IDI1 GZF1 CDCP1 TUBB4A MID1IP1 AREL1 SCFD1 ZNF225 COX20 TTI1 UBQLN1 HLA-E SS18 DBT TM9SF4 TRIP11 BCORL1 ZDHHC2 PSMA5 ZFAND5 SNRNP40 CLIP4 AMDHD2 ATN1 CFAP44 GALNT1 OAT FBXO38 RBMX2 DYNLT3 MED14 RALGAPB ZNF75D ASB2 ZNF649 ORC5 AVL9 AP2B1 NUSAP1 SNRPD1 TSG101 HMGCS1 RRM2 MTERF3 UCN2 VPS35 AKAP1 OR5B21 PPP3CB FOSB ICMT NCSTN METTL2B LILRB4 WDFY1 ZNF140 GCNA PPP1R21 VPS72 SNX20 NCKAP5L METTL14 VPS25 SUPT6H CLPTM1 WDR36 ABCB7 SHKBP1 SOX4 CBLB TMEM168 POLK GORASP2 ST7L VIPAS39 AATF ABITRAM GLE1 CMAS EMC4 EFTUD2 RIC8B NUP155 COX7A2 PSMD4 HSPA5 TMED7-TICAM2 SERTAD1 PTGES SKP2 FKBP15 COPB2 SEC22C GRHL1 OPA1 ABLIM1 TRAT1 GALNT6 CIRSR CCT4 CSNK2A3 H3C4 HPSE PYGM GTF2F2 ORC1 BRD2 MEPCE GMDS MR1 PRR13 CHM ARPC1B CEP162 FKBP4 MAGT1 FAM117B URGCP HAT1 FAM53C SDHD RELCH CS IQCN SREBF2 MINPP1 POLR3C C3orf38 RAB28 KCNJ14 NECAP2 ARL1 PSMC1 NUCLEOLIN PEG10 SERINC1 TUBB4B ZNF557 PDCD5 AXIN2 SMG8 RIF1 RPAP2 CUL4A TBP RRAD CHTF8 AK2 ZC3HC1 SLC9A1 SERINC3 LIN7C AFG3L2 H2AX RTF1 VPS50 INTS6 BLOC1S5 CAPN5 TRMT1L M6PR CCDC86 FAM174C TMSB10 TPMT VTA1 PIK3R2 HSDL1 SMARCE1 ITPRIP LRRC25 CHKA ABCB9 ATP5PD KLHL20 EFCAB5 ERAL1 AMBRA1 PRRT3 DCAF7 ATG5 NOC4L USO1 JMY CD99 TMEM161B DKK3 TMEM87B DPY19L3 ERRFI1 EI24 PLGLB2 ZBTB11 MRPS18A RSPH10B2 ORMDL2 STAM2 MYEOV MED27 TRAPPC11 ZNF845 ZNF331 ASB8 TREM1 BCL9 METTL2A PAK2 PSMD1 CALCOCO1 HAPSTR1 SHC1 CCNY NUDT4 PTTG1 URM1 MANF TPM3 KIR2DL4 ZNF593 DYNLL2 ROCK1 EFR3A MCM8 ERP44 MRPL58 MRPL11 CRBN TP53 HES4 SEC61A1 TMEM184C RPE SLC35H1 CIAO1 RING1 PHOSPHO1 EXOC5 TRIM72 ZCCHC9 CINP ODC1 SLC27A2 NPLOC4 TRIM28 PPIL1 CHMP2A BET1 TRAPPC13 KLHL15 H3C13 SORCS2 ZER1 MSN MRPS10 CHMP1A USP33 ACVR1B TSLIG3B EFNB2 TRAF4 ALG5 TENT2 TEFM ASXL1 NUTF2 SFPQ GLA FPR1 TIPARP EIF4A1 RAB3GAP1 PPIB SLC6A8 EPRS1 ZNF510 SEC31A ERGIC2 DVL2 GOLGA6C THOC2 RLIG1 NUF2 POLR3F WBP1L PIK3C2A KRIT1 SLC39A14 PPP1R3D QSOX1 AARS1 VPS28 NUFIP2 MRPL19 ZNF28 CPNE9 ALAS1 DDX39A WWC2 ENDOG CDKN2AIP RASD1 TSR2 RASGRP2 SEC22A ELP3 RASL11A EZH2 ABHD18 RCC1 ADAM32 CADM4 VMA21 PLIN3 BCL11B TM9SF3 SEC24C FSTL3 MRPS11 GFM1 CNTRL MPV17L2 DSEL PNLDC1 SFXN3 PLGLB1 MAP1A SLC20A1 MRPS18C SEC23B SEC23IP BBIP1 FCF1 MRPL21 SEL1L EIF2B5 CCNC LY6G5C VGF MON2 H3C1 HSPA8 UCHL5 SPTSSA TENT5B OSTM1 TAF11 COPG1 CMTR2 ARL2BP ZNF449 CAMTA1 EFNB1 GEMIN5 IFRD1 WDR11 UEVLD ZNF525 RDH10 EIF4A3 ULBP1 PLRG1 IKBKB DIABLO IAH1 ACADM LILRB2 RBM28 DNPEP POGK FOXO4 NUP205 TMEM39B YIPF1 PCYT1A MYCBP IBTK MAP7D3 MPEG1 ATP7A SGPL1 ZFP3 CYFIP1 PSMF1 DNMT3B AP1M1 TAF9B HCLS1 YIPF4 CDK11A TMEM154 DCTN2 ZNF703 SLC19A2 KCTD5 CAST DCPS ROCK2 TEX10 COG2 ARPC1A SNRNP35 TRIM41 BBS7 PSME3IP1 MBNL1 NME1 JPT1 ZNF114 MRPL3 BTBD3 POP4 CENPE NRARP H2AC15 MAT2A HSD17B12 PER1 NKIRAS2 CCNB1 TOP2A MRPL35 ALDH18A1 CLK2 SCAI UBE3C JUND LRRC73 RARG YWHAB AKT2 ZC3H13 ANGEL2 MRPS5 SLC45A4 VPS26C SLC30A6 RTF2 BEND3 NHLRC2 APH1A DHX16 SACK1D EID3 CLASP2 ZNF770 MED28 UGGT1 NDUFS2 TAF12 ADNP CAPZB RPL28 MAP3K7 SMU1 FAU HCCS GLIPR2 DDR2 USP38 NSL1 CKS2 SLC11A1 BTBD19 MTFR2 IQGAP1 WDR1 TUBB2B TIMM50 ETV5 LSMEM1 TULP3 TRIP12 APC FBXW2 CHP1 TYW5 ACTR10 SGO2 DENND4C C5orf15 HCAR3 HBP1 PYROXD1 RAB3A MBD1 SEPHS2 PRKCG PSMD13 PRR14L CLEC3B CAPN2 STAT6 CDKN1A ARG2 UBE2S BTD TGDS ABCC5 FASTKD3 GALK1 SLC25A24 S100A10 PRCP TWSG1 UTP15 ZNF518A CFAP251 BSCL2 TSPAN14 GOSR2 TSPAN2 ZBTB1 UTP14A TMEM69 AGPS RASA1 PLPBP LTB4R BABAM2 EFCAB12 CD300E GGA1 KARS1 MYOM1 ATP5MK KBTBD8 CDKL3 CYB5D1 ARMH3 OSTF1 HMGCL CLNS1A GDF11 CD48 MED1 ABCB6 CCSER2 RHPN2 ABHD5 USP19 RIMOC1 WNT11 PSMB11 NUDC NXF1 ERVV-1 SFT2D2 PPP4C MOB1A STX2 CYP20A1 TEX261 TADA2A SNX19 CMIP KLHL9 SLC5A3 HNRNPUL1 CCNG2 VAMP3 AURKA TNKS WDR47 STARD5 RPS6KC1 PLK2 ENTPD4 GTF2IRD2 TMUB2 MAP1LC3B CITED2 ATG13 PM20D2 NRAS RABL3 ERF CHCHD2 MAU2 COQ2 WIPF1 NSUN3 IREB2 MGARP MIX23 NEDD8 ZNF468 RBM34 BECN1 AQR CUL5 SLAIN1 DCAF17 FXR1 MYL6B RAPGEFL1 CALR DDX50 DDX1 CSRP1 ATG12 TRIM39 HGD SPECC1 CNNM4 LRIG2 TFCP2 CCDC66 PGGT1B CIAO2B GNG2 GRPEL1 CUL2 MED13L COPS7A TMX2 HEXIM1 CALCOCO2 MRS2 CENPM BROX PC ALG11 ZNF614 HCAR2 SDAD1 ARL4D UBIAD1 SLC16A6 CARS2 RANBP6 TLCD1 SLC25A16 TPR JADE2 GNPAT PHKG2 H3C8 ZNF585A ATAT1 PRRC1 NIBAN2 BTF3L4 ANXA7 ZNF585B TLK1 SPINDOC BRD8 POLR2A PAK1IP1 DGKG MATN1 PSMD10 PRKAB1 SLC25A44 RNFT1 TRNP1 GIMAP7 GOLGA7 ZNF844 ECHDC1 SLC30A7 H3C3 NPHS1 TIMM8B MFAP3 THOC1 COMMD2 ZCCHC12 ATF4 FYRD1 MTMR11 PPP6R3 DUOXA1 MICU1 ATAD1 STIL RDH11 H2AZ1 KIFAP3 BOD1L1 PLEKHA6 LTN1 DVL3 NOP56 KRT18 CBX4 MED29 HECTD3 RNF139 TOB2 LZTFL1 GOLGA5 TTC1 XPO5 TUBB2A ARMC10 ZSCAN32 ISG20L2 SRSF6 ZNF181 COA4 CDC42BPG CSTF1 ZNF787 CNOT11 SRI CSTF2T NDUFA2 DHDDS TMTC3 KIDINS220 RBM41 RAB6A CAMK2D CARS1 RRP9 MEF2D SLC1A5 ZNF33A ATP5PB POLR2K PKN2 AHDC1 RAB8A AKAP9 RNF20 GSG1 RNF122 RAB11A SETD1A MCM6 CLK1 STPG4 THRAP3 CITED4 ANKRD49 NR4A2 RER1 TRIM74 ZBTB16 FOXJ1 IL18R1 NKIRAS1 MTRFR ZNF641 NPIPA1 UAP1 TMEM138 R3HDM4 TAF2 EDEM2 CHAF1B ECPAS DMAC2 ACTL6A CCNE1 TRRAP MMGT1 SRP68 NPR2 SLCO3A1 GAMT POLG2 SNX6 STAT4 CAP1 CDK7 FZD8 MIER1 CDC6 MICU2 ZNF184 INTS9 GTF2E1 TNFSF14 SLC35A3 TMEM63B AASDHPPT RESP18 ZNF354B CCDC62 DUSP28 RNF41 KLC2 C1orf53 THOC6 MYH10 GRN PTMA IDH1 HIPK3 HIKESHI BTRC CWC22 MTREX AHCY WDR75 C5orf22 SEMA3B GNMT VPS29 ESCO2 ATP2A1 GADD45A H2AJ PSMB6 KIAA1143 GK5 COL1A1 SNRPB2 GDI1 CCDC157 MTCH2 APEX2 TNFAIP1 TMA16 ACO2 PDCL3 MUS81 SIRT1 ANP32E ZBTB41 GMEB1 GNB1 PDLIM5 CREBL2 KLF4 ZNF234 RBIS GOLT1B PNPLA2 TMED10 MGRN1 ACTR2 TIMM23 SAFB2 DBN1 TSPYL2 PACS2 APOBEC3B HNRNPH2 NOP2 DYNLL1 BMS1 TRIP4 KMT5C HSPA2 TSTD2 CHUK KCTD18 PEX19 HROB DCTN3 CCNYL1 TAMALIN HOMER1 DENND10 LIN9 SRRM5 MED20 MRPL37 SSR2 NDUFAF1 CIAPIN1 SCARB1 CCDC138 STYX RCVRN GIGYF2 TPX2 UHMK1 RITA1 POM121 FEZ2 CAPN1 EXOC1 MALSU1 TOMM20L WSB2 POGLUT2 PPP1R12A UBA3 KMT5A CDC23 IER5L ZNF416 PPP1R36 SRPRA FNDC7 PIK3R3 DUSP18 RASGRP1 DGUOK VPS35L STT3A ZNF395 NKAP TPI1 ESCO1 PSMC6 GADD45B ZDHHC6 PGM2 ARL13B PPP2R3C PTBP3 LMAN1 TMEM43 UBA1 GNL1 RSRP1 MED8 MRPS35 ARL14EP ARNT PTPN9 TNFSF9 BCAT1 SLC30A1 BRMS1L ZKSCAN1 TTC4 SPTLC1 CANX PCF11 MYBPC2 PRPF38A TYW1B RPP30 BAIAP2 TUBA8 MRPL55 ETNK1 MIA2 LRRC23 VASN KATNBL1 CHD4 PDZD11 ERO1B CRYZL1 CHMP1B ADAM10 SCYL2 PLK3 FAM222A SNX31 ARC TUBA4A EDC3 FAR1 DIPK2A NUDT9 RAB3GAP2 CENPQ MYLIP SVIL ZC3H7A KCNQ4 ATP6V0E1 TMEM263 LBH MITF SENP6 ELOVL1 FZD5 TMEM167A MCUB WASF2 STMN1 SLC35F6 PKIG CKS1B PLA2G15 ABCA7 CHRNE

Column: mmc4.xlsx-Table3B_highWS-CM_vs_STE-Gene
Caption: Multimedia component 4
Genes (37): CITED2 NIBAN1 COPB2 RBBP9 SLC27A2 SCYL2 TMTC3 CDCP1 TMEM43 ARL13B ZNF770 POLG2 CWC22 PAPSS2 H3C13 MED8 KLF4 EXOC5 RHOB IL18RAP VAMP1 GK5 IDI1 CBX4 NIBAN2 TRAT1 SEC23IP ABLIM1 CAPN2 MTFR2 CD300E SGPL1 HPSE BCAT1 DUSP18 PSMD1 FOSB

Column: mmc3.xlsx-Table3A_mediumWS-CMvsSTE-Gene_x
Caption: Multimedia component 3
Genes (19): GIMAP7 KLHL21 TMEM43 KBTBD8 SLC27A2 TSPAN2 PCF11 GIMAP4 GZF1 NFE2L3 ULBP1 CIAO2B PTPRJ TNFSF14 SGPL1 ATP1B1 CKS2 IRS2 CCNE1

Column: mmc3.xlsx-Table3A_mediumWS-CMvsSTE-Gene_y
Caption: Multimedia component 3
Genes (18): ULBP1 CIAO2B TSPAN2 KBTBD8 ATP1B1 GIMAP4 CKS2 SGPL1 GIMAP7 PCF11 GZF1 TMEM43 PTPRJ SLC27A2 TNFSF14 KLHL21 IRS2 CCNE1
